Gene lists read by software from the paper's tables and supplementary files (Rummagene). Names were converted to human gene symbols, whatever the organism studied; row order is not kept.

Genes (18): AKT1, ALK, ARAF, BRAF, CTNNB1, DDR2, EGFR, ERBB2, FGFR2, FGFR3, KEAP1, KRAS, MAP2K1, MET, NFE2L2, NRAS, PIK3CA, PTEN
Column: mdy333_supplement_tables_1-9.docx-3-Gene_Protein
Caption: MET and ERBB2 were tested for amplification as reported [18]. Details are described in **supplementary Table S1**  Click here for additional data file

Genes (14): AKT1, ALK, BRAF, CTNNB1, DDR2, EGFR, ERBB2, KRAS, MAP2K1, MET, NRAS, PIK3CA, PTEN, TP53
Column: mdy333_supplement_tables_1-9.docx-5-LUN3_PANEL
Caption: MET and ERBB2 were tested for amplification as reported [18]. Details are described in **supplementary Table S1**  Click here for additional data file

Genes (17): ARAF, BRAF, CTNNB1, DDR2, EGFR, ERBB2, FGFR2, FGFR3, KEAP1, KRAS, MAP2K1, MET, NFE2L2, NRAS, PIK3CA, PTEN, TP53
Column: mdy333_supplement_tables_1-9.docx-5-LUN4_PANEL
Caption: MET and ERBB2 were tested for amplification as reported [18]. Details are described in **supplementary Table S1**  Click here for additional data file

Paper: PMC6225899
